Paper: PMC12215036
Source: Rummagene, which extracts columns of genes from supplementary tables. Genes are given as human symbols even where the study used another organism, and not in the table's order.

Column: bt-33-4-728.nxml-Table_1-Gene
Genes (6): ADIPOQ, ALPL, FABP4, GAPDH, RUNX2, TNFRSF11B
